Gene lists read by software from the paper's tables and supplementary files (Rummagene). Names were converted to human gene symbols, whatever the organism studied; row order is not kept.

Genes (1394): AAK1, AAMDC, ABCC5, ABCE1, ABCG2, ABHD17B, ABITRAM, ABLIM3, ACACA, ACAD8, ACAD9, ACBD6, ACHE, ACIN1, ACOT13, ACOT2, ACSL1, ACSL4, ACTN2, ACYP1, ADAM9, ADCK2, ADCY3, ADGRA3, ADGRL3, ADPRS, AFAP1L2, AFTPH, AGGF1, AGTPBP1, AIFM1, AK2, AK4, AKAP10, AKT1S1, ALDH3A2, ALYREF, AMIGO1, AMOT, ANAPC16, ANAPC2, ANK1, ANKIB1, ANKRD17, ANKRD54, ANKRD9, AP1AR, AP1G1, AP4S1, APBB3, APIP, APOC1, AREL1, ARF6, ARFIP2, ARHGAP12, ARHGEF10L, ARIH1, ARL4D, ARMC6, ARMCX1, ARMCX6, ARPC1B, ASAP1, ASB1, ASB6, ASH1L, ASIC1, ASPSCR1, ATG4D, ATG7, ATL2, ATOSB, ATP2B3, ATXN1, ATXN2, AXL, B3GALNT1, B3GALT2, B4GALT6, B9D1, BAG4, BAG5, BAZ1B, BBS5, BCAS3, BCL7C, BET1L, BICD2, BIRC2, BLOC1S2, BLTP1, BLTP3B, BMAL1, BMPR2, BOP1, BPGM, BPNT2, BRD8, BRF1, BRF2, BRMS1, BRMS1L, BRPF3, BTBD9, BTN2A1, C18orf21, C19orf12, C19orf25, C1QA, C1QB, C1QC, C2CD4C, C2CD5, C3orf18, C3orf80, C5orf15, C5orf24, C6orf120, CA4, CACNA2D1, CACNA2D3, CACNB2, CACNB4, CACNG2, CADPS2, CALCOCO2, CAMK4, CAMSAP1, CAPN5, CARHSP1, CASQ1, CAT, CBS, CBY1, CC2D1A, CCDC107, CCDC127, CCDC43, CCDC88A, CCDC90B, CCNB1IP1, CCNG1, CCNL2, CCP110, CCPG1, CCS, CD34, CD46, CDC26, CDC27, CDC37L1, CDC40, CDC42EP1, CDC42SE1, CDH10, CDH18, CDK2AP2, CDS1, CEBPG, CEP170, CEP20, CEP68, CERS6, CFAP126, CFAP410, CGRRF1, CHAC1, CHCHD4, CHERP, CHI3L1, CHID1, CHKA, CHKB, CHM, CHMP7, CHN2, CHST2, CIAO3, CISD3, CKAP4, CLASP1, CLDN10, CLIP1, CLIP4, CLPX, CMC1, CMTM5, CNNM1, CNNM2, CNR1, COG4, COL5A3, COLGALT2, COMMD5, COMMD6, COMMD9, COP1, COPB1, COPS2, COQ4, COQ6, COX16, COXFA4L2, CPEB4, CPNE1, CPSF1, CPSF4, CPTP, CRCP, CRHBP, CRIM1, CRLF1, CRTAC1, CSDC2, CSF1R, CSRP2, CTCF, CTNNBL1, CTXN3, CUL2, CUL3, CUL4B, CUX2, CWC27, CYB5A, CYBRD1, CYP27A1, CYTH2, DAG1, DAGLB, DALRD3, DAPK1, DCK, DCTN5, DCUN1D4, DDA1, DDX10, DDX18, DDX19A, DDX25, DDX27, DDX39A, DDX50, DDX51, DEDD, DEDD2, DENND2A, DHCR7, DHRS11, DHRS7B, DHX15, DHX36, DHX38, DIABLO, DIAPH1, DIO2, DIP2A, DIP2B, DIXDC1, DKC1, DMPK, DMTF1, DMXL2, DNAAF9, DNAJB12, DNAJB14, DNAJB4, DNAJB5, DNAJC14, DNAJC15, DNAJC9, DNM2, DNPEP, DNTTIP1, DNTTIP2, DOCK1, DOK5, DPF2, DPM1, DPY19L1, DR1, DRG2, DROSHA, DSTYK, DTNBP1, DTX4, DUSP12, DUSP14, DUSP6, DUT, DVL3, DYRK1B, DZIP1, DZIP3, E2F4, EBP, ECD, ECE1, ECM1, EDC4, EEIG2, EFNB2, EFTUD2, EGLN1, EGLN3, EGR3, EIF2A, EIF2B1, EIF2B2, EIF2B3, EIF2B4, EIF2S1, EIF4E3, EIF4EBP2, EIF4ENIF1, ELAC2, ELAVL1, ELFN2, ELL2, ELOVL4, ELP2, ELP6, EMC9, EMG1, ENDOG, ENPP5, ENTREP2, ENTREP3, ENY2, EPB41L4B, EPHA10, EPOP, EPS15L1, ERC2, ERCC2, ERF, ERICH3, ERRFI1, ESAM, ESYT1, ETHE1, EXOC1, EXOSC1, EXOSC10, EXOSC2, EXOSC5, EXOSC7, EXOSC9, EXT2, F8, FA2H, FAAH, FADS3, FAF1, FAHD2A, FAIM, FAM120AOS, FAM120B, FAM13B, FAM149A, FAM156A, FAM161B, FAM167A, FAM169A, FAM171A2, FAM174A, FAM177A1, FAM3A, FAM8A1, FAR1, FARP1, FBLN7, FBRS, FBXL17, FBXL3, FBXO27, FCGRT, FCHO1, FEM1A, FERMT2, FGFR1, FHL2, FHOD3, FIG4, FLAD1, FLII, FLT1, FLYWCH1, FMNL1, FNBP1, FOCAD, FOLH1, FOXG1, FOXJ3, FOXO4, FRA10AC1, FRMPD4, FRRS1L, FUBP1, FUBP3, FURIN, FUT8, FYTTD1, FZR1, GAB2, GABRA3, GABRG1, GADD45B, GALC, GALNT16, GALNT18, GALNT2, GARNL3, GASK1B, GBF1, GCAT, GCHFR, GCLC, GFM2, GFRA2, GFUS, GGA1, GGA3, GGPS1, GID8, GIT2, GJB1, GLRX2, GLS2, GLUD2, GNAL, GNG13, GNG4, GNG5, GNL2, GNPAT, GNS, GOLGA5, GOLGA7B, GOPC, GOSR1, GPBP1L1, GPCPD1, GPHN, GPKOW, GPR107, GPR137B, GPRASP3, GRAMD1A, GRAMD4, GREB1, GRK3, GRM5, GSK3B, GSKIP, GSPT1, GSR, GSTM1, GSTT2B, GTF2B, GTF2F2, GTF2H1, GTF3C5, GTPBP1, GTPBP4, GUF1, HADH, HAGHL, HAPLN2, HDAC6, HDHD5, HECTD1, HECTD3, HECTD4, HECW1, HEMK2, HERC1, HEXA, HEY1, HIBADH, HIF1A, HIPK1, HLA-DRB5, HLTF, HMGB2, HMGCL, HMGN4, HNRNPF, HOMER1, HPS4, HSDL2, HTRA2, HTT, ICMT, ID4, IER2, IFNAR1, IFT22, IFT38, IFT52, IFT57, IFTAP, IGFBP2, IGFBP4, IGLON5, IKBKG, IL17RB, IL34, INIP, INKA2, INPP5K, INPPL1, INSIG2, INTS10, INTS15, INTS3, IPO13, IPO9, IRF2BP1, IRF2BP2, IRF2BPL, IRF3, IRS2, ITCH, ITGA7, ITGAV, ITGB5, ITPRID2, ITSN1, IWS1, JADE2, JAM2, JKAMP, KANSL3, KBTBD2, KBTBD4, KCNA1, KCNA6, KCNC1, KCNH1, KCNIP1, KCNT1, KCTD10, KCTD20, KCTD3, KDELR2, KDM1A, KDM2A, KDM3B, KDM5C, KGD4, KIAA2013, KIF2A, KIFC3, KIRREL3, KLC4, KLHDC10, KLHL21, KLHL42, KLHL5, KLK7, KMT2E, KMT5A, KPNA1, KPNA3, KPNA4, KPNA6, KRAS, KREMEN1, KYAT3, LARP4, LARP7, LDHD, LDLRAD4, LENG8, LGALS3, LGALS8, LHX6, LITAF, LLPH, LMBR1, LMF1, LMF2, LMNA, LMO2, LONP2, LRATD1, LRFN4, LRFN5, LRP10, LRP8, LRPAP1, LRRC27, LRRC75A, LRRC8D, LRRFIP1, LRRFIP2, LRRTM2, LRSAM1, LRTM2, LRWD1, LSS, LST1, LUZP1, LYRM1, LZIC, LZTFL1, LZTR1, MACIR, MAF, MAFK, MAGOH, MALSU1, MAN2C1, MANEAL, MANSC1, MAOA, MAP2K5, MAP2K7, MAP3K11, MAP3K12, MAP3K13, MAP3K5, MAP3K7, MAP4K3, MAP9, MARK2, MAST2, MATCAP1, MBD4, MBNL1, MCCC1, MCL1, MCM3AP, MCM7, MCOLN1, MCRIP2, ME1, MECP2, MECR, MED24, MED25, MED9, MEIS2, MEPCE, METAP1, METTL21A, METTL23, MFSD1, MGST2, MICAL3, MICU2, MICU3, MIGA1, MIIP, MLX, MMP24, MMUT, MOB4, MON1A, MON1B, MOSMO, MPDZ, MPHOSPH10, MPPE1, MPPED2, MRAP2, MRM2, MRO, MRPL1, MRPL17, MRPL30, MRPL44, MRPL57, MRPL58, MRPS10, MRPS18C, MRPS25, MRTFA, MSANTD3-TMEFF1, MSH2, MSI2, MSRA, MSRB2, MSTO1, MTA2, MTDH, MTG1, MTMR10, MTMR14, MTMR2, MTMR4, MTMR6, MTMR9, MTRES1, MTREX, MTRFR, MTSS1, MTX1, MUL1, MVB12B, MX1, MXD3, MYBBP1A, MYL9, MYO10, MYORG, N4BP2L1, N4BP2L2, NAA50, NAA60, NAB2, NADK, NADK2, NAGPA, NALCN, NAMPT, NAPEPLD, NASP, NBEA, NCLN, NCOR1, NDP, NDUFAF1, NEDD4L, NEIL2, NEK6, NEMF, NEO1, NET1, NFAT5, NFX1, NFYB, NGB, NGDN, NHSL3, NIFK, NIM1K, NIPA2, NIT2, NKRF, NME5, NOB1, NOC2L, NOL6, NOP58, NOVA2, NPRL2, NPRL3, NR2F6, NR4A1, NRG3, NSD2, NSD3, NSDHL, NSRP1, NSUN5, NT5C2, NT5C3A, NTN4, NTNG2, NTRK3, NTSR2, NUB1, NUCB2, NUDT10, NUDT11, NUDT22, NUDT9, NUP50, NUP93, NUS1, NXF1, NXPH1, OCEL1, OGG1, OLIG2, ORC3, ORMDL1, OSBP, OSER1, PABIR2, PAFAH1B3, PAIP2B, PAM16, PAMR1, PARN, PARVB, PCDH7, PCGF1, PCGF3, PCIF1, PCM1, PCNX2, PDCD2, PDGFA, PDHX, PDRG1, PDXDC1, PDZD2, PDZD7, PEDS1-UBE2V1, PEMT, PES1, PET117, PGLS, PGS1, PHF20L1, PHKB, PHKG2, PHLPP1, PI4K2A, PIAS3, PID1, PIERCE1, PIGH, PIGQ, PIGS, PIGX, PIK3CB, PIN4, PIP4P2, PIP5K1B, PITPNM2, PLA2G4C, PLA2G6, PLBD2, PLCH2, PLCXD1, PLEC, PLEKHH1, PLEKHO2, PLOD1, PLPP2, PLPP7, PLPPR3, PLRG1, PLXNA1, PLXNC1, PLXND1, PMPCB, PMS2, PNN, PNPLA8, PNPO, PNRC1, PODXL, POFUT1, POGZ, POLB, POLE3, POLR2F, POLR2H, POLR2J3, POLR3C, POLRMT, POM121, POM121C, POMZP3, PPFIBP1, PPIH, PPIL2, PPIP5K1, PPM1K, PPP1R12A, PPP1R12B, PPP1R16A, PPP1R21, PPP1R26, PPP1R8, PPP2R2A, PPP2R3C, PPP2R5A, PPP2R5E, PPP4C, PPP4R3B, PRADC1, PRDM8, PRDX4, PREP, PRICKLE1, PRKRIP1, PRMT8, PRPF31, PRPS2, PRPSAP2, PRRC2C, PRRT3, PSEN1, PSMB2, PSMG1, PSRC1, PTBP1, PTDSS2, PTGR3, PTPN12, PTPN23, PTPN4, PTPN9, PTPRM, PTPRR, PTPRT, PTRH2, PURB, PYGM, PYGO2, QPCT, QPRT, QRICH1, QSOX1, RAB13, RAB21, RAB28, RAB2B, RAB39B, RABEPK, RABGGTA, RAE1, RALY, RANBP3, RANBP6, RARRES2, RARS1, RASGEF1C, RASGRP1, RASL10A, RASSF8, RBBP4, RBCK1, RBM14-RBM4, RBM18, RBM22, RBM25, RBM3, RBM34, RBP1, RBSN, RCBTB1, RCC2, REEP6, REPS1, REXO1, REXO4, RFNG, RFTN1, RFX5, RGMB, RGS14, RGS2, RGS3, RHBDL1, RHBDL3, RHOU, RHPN1, RILPL1, RIMBP2, RIPOR2, RIT2, RMDN1, RNASEH2B, RND2, RNF123, RNF170, RNF185, RNF19A, RNF20, RNF26, RNF38, RNF40, RNFT2, RNMT, ROCK2, RORB, RPA1, RPS6KC1, RPUSD1, RRAGC, RRM1, RRP1, RRP7A, RSPO2, RSRC1, RSRP1, RTCA, RTL5, RUFY2, RUNDC1, RUVBL1, RWDD2B, RXFP1, RXRA, SAFB2, SALL2, SAMD1, SAMD14, SAMD8, SAP30L, SART1, SART3, SASH1, SBK1, SCAMP4, SCMH1, SCN1A, SCO1, SCRN3, SDF2, SDHAF2, SEC11A, SEC14L5, SEC23A, SEC23B, SEC63, SECISBP2, SEL1L, SELENOS, SEMA4A, SEPHS1, SERPING1, SERTM1, SEZ6, SF3A2, SF3B4, SFRP1, SGCD, SGIP1, SH2D3C, SH3KBP1, SH3PXD2A, SH3YL1, SHC2, SIDT2, SIPA1L2, SIRT3, SIRT5, SKI, SKIC3, SLC18B1, SLC1A1, SLC1A6, SLC22A23, SLC25A1, SLC25A26, SLC25A36, SLC25A38, SLC2A13, SLC2A6, SLC31A2, SLC32A1, SLC33A2, SLC35A2, SLC35E1, SLC35H1, SLC38A3, SLC39A1, SLC39A3, SLC39A9, SLC41A1, SLC4A8, SLC5A6, SLC61A1, SLC6A11, SLC71A2, SLC7A1, SLC7A8, SLC9B2, SLCO1A2, SLITRK1, SLITRK5, SLK, SLX1A, SMAD3, SMARCA1, SMARCA5, SMARCD1, SMG6, SMN1, SMYD3, SMYD5, SNAPC3, SNRK, SNRNP35, SNRPB2, SNRPD1, SNRPE, SNRPF, SNUPN, SNW1, SNX1, SNX11, SNX14, SNX19, SNX22, SNX27, SNX32, SNX6, SOBP, SOHLH1, SORBS2, SORBS3, SORCS2, SPA17, SPART, SPATC1L, SPATS2L, SPC25, SPIN3, SPINDOC, SPMIP6, SPPL3, SPRED2, SPRYD7, SQLE, SRA1, SRD5A1, SREBF1, SRGAP3, SRGN, SRP19, SRPRB, SRRT, SRSF6, SSR3, ST3GAL4, STAM, STARD10, STARD3, STAT2, STAT4, STAT5B, STAT6, STEEP1, STRADA, STRADB, STRIP1, STS, STX10, STX18, STX6, STXBP3, STXBP6, SUDS3, SUGP1, SUGT1, SULF2, SUOX, SURF2, SVBP, SVIP, SYAP1, SYCE1, SYF2, SYNJ2, SYPL1, SYT15, SYVN1, SZRD1, TAB2, TADA1, TAF9B, TAOK1, TAOK3, TARS1, TARS2, TAX1BP3, TBC1D20, TBC1D5, TBC1D7, TBCD, TBCE, TBKBP1, TBL1XR1, TBPL1, TCEAL9, TCF12, TECPR1, TECPR2, TERF1, TEX261, THAP12, THAP3, THAP7, THNSL2, TIAM1, TIMCC, TIMM10B, TIMM21, TIMM22, TIMM44, TIMM50, TIMM9, TINF2, TIPE1, TJP2, TLE1, TLE2, TLE4, TLK1, TLN1, TM2D1, TM2D2, TM6SF1, TM7SF3, TMBIM4, TMEFF1, TMEM101, TMEM106C, TMEM109, TMEM115, TMEM120A, TMEM126A, TMEM132B, TMEM145, TMEM150C, TMEM163, TMEM181, TMEM184C, TMEM185A, TMEM214, TMEM229B, TMEM231, TMEM240, TMEM254, TMEM41B, TMEM42, TMEM47, TMEM50B, TMEM63A, TMEM65, TMEM69, TMEM70, TMEM87A, TMTC4, TMUB2, TMX3, TNFSF13, TNNT2, TNPO3, TNS2, TOP1, TOR1AIP1, TOX, TP53BP1, TP53I11, TPCN1, TPM2, TPMT, TPST2, TRA2B, TRAK2, TRAPPC10, TRAPPC12, TRAPPC14, TRAPPC6A, TRAPPC9, TRIM3, TRIO, TRIOBP, TRMT1, TSC2, TSEN15, TSHZ1, TSPAN14, TSPAN15, TSPAN17, TSPAN31, TSPYL5, TST, TTBK1, TTC9, TTC9C, TTLL12, TUBGCP2, TUSC3, TXNDC5, TXNRD1, UAP1, UBAC2, UBE2D4, UBE2G1, UBE2G2, UBE2I, UBE2J1, UBE2J2, UBE2T, UBE3C, UBE4A, UBE4B, UBFD1, UBR3, UBXN11, UFD1, UFSP2, ULK2, UNC80, UNG, UNK, UPF1, USP16, USP19, USP20, USP25, USP34, USP39, USP47, USP54, USP9X, UTP11, UTP18, VAC14, VAMP5, VASH1, VAT1, VCF2, VGLL4, VHL, VIP, VIPR1, VKORC1L1, VMA12, VPS33B, VPS35L, VPS4B, VPS8, VSTM4, VWA1, WASHC2C, WDR26, WDR37, WDR5, WDR54, WDR74, WNK2, WNT10B, WSB1, WWC1, WWP1, XAB2, XPA, XPNPEP1, XRCC1, YIF1A, YIPF2, YME1L1, YPEL2, YTHDF1, YY1, ZBTB16, ZC3H11A, ZC3H14, ZC3H18, ZDHHC11, ZDHHC14, ZDHHC16, ZDHHC6, ZDHHC7, ZDHHC8, ZEB1, ZFAND6, ZFPL1, ZFR2, ZFTA, ZFYVE1, ZGPAT, ZHX3, ZMAT3, ZMAT4, ZMAT5, ZMPSTE24, ZMYM3, ZMYM4, ZNF106, ZNF146, ZNF213, ZNF362, ZNF385D, ZNF410, ZNF511, ZNF512, ZNF513, ZNF532, ZNF638, ZNF692, ZNF768, ZNF770, ZNF821, ZNF853, ZNF875, ZNG1A, ZNRF1, ZPR1, ZSWIM7, ZYG11B
Column: gb-2014-15-3-r49-S10.xlsx-lev7-Gene
Caption: at a higher level of resolution, all of the expressed genes were divided into **10**  Additional file 10: Table S4hmC, mC, and modC levels on each strand of all individual genes  Click here for file

Genes (1386): AACS, AAGAB, AARSD1, ABCA3, ABCF2, ABCF3, ABHD10, ABHD2, ABHD6, ABI1, ABRACL, ACAA2, ACADM, ACBD5, ACP2, ACTR6, ACVR1B, ADAM22, ADARB1, ADCY5, ADCYAP1R1, ADD2, ADGRA1, ADGRB3, ADHFE1, ADI1, ADIPOR1, ADIPOR2, ADIRF, ADNP, ADSL, ADSS2, AFG3L2, AGK, AGRN, AHCYL2, AIDA, AIG1, AKAP1, AKAP8L, ALAD, ALAS1, ALDH1L1, ALDH7A1, ALKBH6, ALKBH7, ALPL, AMER2, AMN1, ANAPC7, ANK3, ANKH, ANKMY2, ANKRD24, ANKRD34A, ANKRD39, ANLN, ANP32B, ANP32E, AP5M1, ARFRP1, ARG2, ARGLU1, ARHGAP1, ARHGAP26, ARHGAP32, ARHGAP33, ARHGAP5, ARHGDIB, ARHGEF11, ARHGEF17, ARHGEF3, ARIH2, ARL14EP, ARL16, ARL3, ARMC1, ARMC10, ARMC8, ARMCX2, ARV1, ASB13, ASB8, ASH2L, ASNSD1, ASPDH, ATAD1, ATG101, ATG3, ATG4B, ATIC, ATRAID, ATRNL1, AUH, AVPI1, AZI2, B4GALNT1, B4GALT5, BABAM2, BAG1, BBS1, BCAP29, BCAR1, BCKDHA, BCKDK, BCL11A, BCL2, BCL2L13, BCL2L2-PABPN1, BCL7A, BCLAF1, BDH1, BDH2, BEGAIN, BEND5, BGN, BHLHE41, BID, BLOC1S6, BLVRA, BLVRB, BOD1, BOK, BOLA3, BORCS8, BRD9, BST2, BTF3L4, BTG2, BTRC, BUB3, BUD23, BZW2, C12orf43, C1D, C1QL3, C1orf198, C1orf21, C22orf39, C2orf72, C3, C6orf89, C8orf33, C9orf72, CAB39L, CABLES1, CADM1, CALB1, CALB2, CAMK1D, CAMK1G, CAMSAP2, CAND1, CAPN2, CAPZA1, CARM1, CARNS1, CASD1, CBLN4, CCDC106, CCDC12, CCDC25, CCDC28A, CCDC6, CCDC85A, CCDC91, CCKBR, CCND2, CCNH, CCNQ, CCSAP, CCSER2, CCZ1, CD151, CD164, CD2BP2, CD82, CD83, CDC16, CDC42BPA, CDH2, CDH22, CDK10, CDK11B, CDK17, CDK20, CDK5RAP3, CDK9, CDO1, CDS2, CELF1, CENPV, CERT1, CES2, CFAP298, CGGBP1, CHCHD3, CHCHD7, CHD4, CHMP1B, CHMP2B, CHMP4A, CHPF, CHPT1, CHRDL1, CHRNB2, CHST10, CHTF8, CHTOP, CHURC1, CIB1, CIBAR1, CIC, CINP, CIPC, CIRSR, CIT, CLCN3, CLCN6, CLCN7, CLDN5, CLEC3B, CLIC4, CLPP, CMSS1, CMTM4, CMTR1, CNIH3, CNOT1, CNOT8, CNPPD1, CNPY3, CNST, CNTFR, CNTNAP4, COA4, COA5, COA6, COA8, COASY, COG1, COL26A1, COL6A1, COL9A2, COMMD1, COMMD3, COMMD4, COPB2, COPS7B, COQ10B, COQ9, CORO1B, CORO1C, COX20, CPNE2, CPNE4, CPSF7, CPT1C, CRAT, CRHR1, CRKL, CRTC1, CRYZL1, CSE1L, CSGALNACT1, CSRNP2, CTDSP2, CTNNBIP1, CTNND1, CTSA, CX3CR1, CYB5B, CYB5D2, CYB5R1, CYFIP1, CYRIB, CYTH1, CYTH3, DAGLA, DAP, DAP3, DARS1, DAZAP1, DCAF7, DCAKD, DCLK2, DCN, DCTN4, DDIT3, DDX23, DDX47, DDX49, DDX56, DDX6, DECR1, DEK, DENND10, DENND11, DENND4B, DENND6B, DENR, DGCR6, DGLUCY, DHX9, DIPK1B, DLG1, DLG3, DLST, DMAC1, DMAC2, DMAP1, DMRTC1, DMWD, DNAJA3, DNAJB11, DNAJB9, DNAJC11, DNAJC18, DNAJC19, DNAJC4, DNAL4, DNPH1, DOCK4, DOCK9, DOHH, DOK6, DPCD, DPF1, DPM2, DPP10, DPY30, DPYSL4, DPYSL5, DRG1, DST, DTX1, DUS1L, DUSP7, DYNC1LI1, DYNLT2B, DYRK1A, EAPP, EBAG9, ECE2, ECHDC1, ECI1, ECI2, ECPAS, EDNRB, EEF1E1, EFCAB14, EFEMP1, EFNA3, EFNB3, EFR3B, EGR1, EIF2B5, EIF2S2, EIF3B, EIF4A3, EIF5B, ELK1, ELOC, ELP3, EMD, EMID1, ENDOD1, ENG, EPN2, EPRS1, ERCC3, ERG28, ERGIC1, ERGIC2, ESRRA, ESYT2, ETF1, ETFRF1, ETV5, EVI2A, EXOC4, EXTL1, EXTL2, EXTL3, EZH1, FAHD1, FAHD2B, FAM107B, FAM120A, FAM120C, FAM13C, FAM174C, FAM199X, FAM204A, FAM20B, FAM216A, FAM217B, FAM219B, FAM220A, FAM229B, FAM53C, FAM81A, FARSB, FASTKD4, FAXDC2, FBL, FBXL15, FBXL2, FBXO21, FBXO3, FBXO31, FGF12, FGFR1OP2, FGFR2, FIP1L1, FKBP9, FLYWCH2, FMN2, FMR1, FN1, FNDC10, FNDC5, FOXH1, FOXO3, FOXRED1, FOXRED2, FRS3, FUNDC2, FUZ, G3BP1, G6PD, GABRA2, GAK, GAMT, GAS2L1, GATB, GATC, GATD1, GCC2, GDAP1L1, GDF1, GET4, GFM1, GFOD1, GFOD2, GGNBP2, GINM1, GLG1, GLRX, GLRX3, GLT1D1, GLT8D1, GLTP, GM2A, GNA12, GNG10, GNG11, GNL3, GNPDA1, GNPTAB, GOLGA2, GOLIM4, GOLPH3, GORASP1, GORASP2, GPATCH4, GPBP1, GPD1L, GPN1, GPR108, GPR158, GPR37, GPRIN1, GPSM1, GPT2, GRAMD1B, GRAMD2B, GRB10, GRIA4, GRIK5, GRN, GRPEL1, GRSF1, GSS, GSTM2, GSTM4, GSTT2, GTF2A2, GTF3C1, GTF3C6, GYG1, HDAC3, HDGFL2, HEBP1, HERC2, HEXB, HID1, HINT2, HIP1R, HIPK2, HIRA, HIVEP2, HMG20A, HNRNPA1L2, HNRNPAB, HR, HS3ST2, HS3ST4, HSD17B10, HSD17B6, HSDL1, HSF1, HSPA13, HUWE1, HYPK, IARS1, ICA1, IER3IP1, IFI27L1, IFIT1, IFNGR1, IFT25, IFT27, IFT46, IGIP, IL6ST, IMPDH1, IMPDH2, ING4, INO80B, INO80E, INPP1, INPP4A, INPP5A, INTS1, IPCEF1, IQCJ-SCHIP1, IRAK1, IRF9, ISOC2, ITGB1, ITPA, ITPKB, IVD, IVNS1ABP, JAK1, JAKMIP2, JAM3, JAZF1, JOSD2, KAT2A, KAT2B, KAT5, KAT7, KAT8, KAZN, KCNA2, KCNAB1, KCNC4, KCNMB4, KCNQ3, KCNQ5, KCNV1, KHSRP, KIAA0232, KIAA1549L, KIF1C, KIF21B, KIF3A, KLF16, KLF9, KLHL12, KLHL22, L3MBTL2, LAGE3, LAMTOR3, LANCL2, LAP3, LAPTM5, LARS1, LEPROTL1, LETMD1, LGALS3BP, LGI1, LGI4, LHFPL4, LHFPL6, LHX2, LIN7B, LIPA, LLGL1, LMAN2, LMTK2, LMTK3, LNX1, LONRF2, LPAR1, LPCAT1, LPGAT1, LPIN2, LRP4, LRRC41, LRRC59, LRRC8B, LRRN3, LSM1, LSM10, LSM12, LSM14A, LTA4H, LTBP3, LUC7L, LUC7L2, LUC7L3, LYPLA2, LYRM4, LYSMD2, LZTS1, LZTS2, MAD2L1BP, MAD2L2, MAFG, MAGI2, MAN1B1, MAN1C1, MAN2A2, MAN2B2, MAP1S, MAP4K2, MAP6, MAPK6, MAPK8, MAPRE1, MARK3, MARK4, MAST1, MBD1, MBTPS1, MCAM, MED15, MED16, MED4, MED8, MEF2A, MEGF9, METAP2, METTL5, MFSD12, MGAT1, MGAT4B, MIB2, MICOS10, MIMS2, MINDY3, MKRN2, MLEC, MMADHC, MMP17, MMS19, MOB2, MORN2, MORN4, MPDU1, MPG, MPND, MPP2, MRPL10, MRPL14, MRPL15, MRPL2, MRPL3, MRPL4, MRPL40, MRPL45, MRPL46, MRPL48, MRPL49, MRPL52, MRPS12, MRPS14, MRPS16, MRPS17, MRPS18A, MRPS2, MRPS22, MRPS23, MRPS24, MRPS27, MRPS35, MRPS5, MRPS9, MRTFB, MRTO4, MSL3, MSN, MTA1, MTA3, MTHFD1, MTIF3, MTUS1, MVD, MXD4, MXI1, MYADM, MYCBP2, MYH9, MYL12A, MYO18A, MYPOP, MYRIP, NAA10, NACAD, NACC1, NACC2, NAE1, NAGK, NALF1, NAPG, NARF, NCAM2, NCAPH2, NCOA1, NCOA7, NCOR2, NCSTN, NDST1, NDUFA10, NDUFAF2, NDUFAF4, NELL1, NEURL4, NEUROD2, NF2, NFASC, NFE2L2, NFKBIA, NFS1, NFYC, NICN1, NINJ1, NIPA1, NIT1, NKAIN2, NLGN3, NME4, NMRAL1, NOSIP, NPAS2, NPLOC4, NR1D2, NR2F1, NR3C1, NSMCE1, NTAN1, NTHL1, NTMT1, NUBP2, NUDCD2, NUDT16, NUDT2, NUMA1, NUMB, NUMBL, OAF, OCRL, ODC1, OGFR, OGFRL1, OGT, OLFM3, OPN3, ORC4, ORC5, OSBPL2, OSCP1, PAAF1, PABPC4, PABPN1, PACS1, PACSIN2, PAICS, PAK6, PANK2, PANX2, PAPOLA, PAQR4, PARL, PARP2, PBX1, PCDH1, PCDH10, PCDH9, PCDHGC5, PCED1A, PCMTD2, PCNA, PCSK2, PCSK6, PCYOX1, PCYT2, PDCD10, PDCD6IP, PDCL3, PDE1A, PDE4A, PDE4B, PDE8B, PDIA6, PDLIM2, PDPK1, PDS5A, PELP1, PEX10, PEX14, PEX16, PEX26, PFDN4, PFKFB3, PGAP4, PGP, PGRMC2, PHACTR1, PHAX, PHC2, PHF10, PHF14, PHF23, PHF5A, PHLDB1, PHYH, PI4KB, PICK1, PIGT, PIK3IP1, PIKFYVE, PIM3, PISD, PITPNC1, PJA1, PKN1, PKNOX2, PLCD3, PLCG1, PLEKHA1, PLEKHA6, PLPBP, PLPP1, PLS3, PLXNB1, PMPCA, PNMA6A, PNPLA6, POGK, POLD2, POLDIP3, POLR1D, POLR2A, POLR2B, POLR2J, POLR3GL, POMGNT2, POP5, POR, POU6F1, PPA2, PPCS, PPHLN1, PPID, PPIG, PPIL1, PPM1A, PPM1H, PPP1R14A, PPP1R14B, PPP1R15A, PPP1R2, PPP1R3C, PPP2R2D, PPP4R2, PPP4R4, PPP6C, PRDM2, PREB, PRKAG1, PRKAG2, PRKRA, PRMT5, PRODH, PRPSAP1, PRUNE2, PSMA5, PSMC2, PSMD11, PSMD12, PSMF1, PSPC1, PTEN, PTER, PTGR1, PTP4A1, PTPMT1, PTPRD, PTPRF, PTPRK, PTRHD1, PTS, PUM1, PWP1, PXK, QTMAN, QTRT1, R3HCC1, R3HDM4, RAB18, RAB33A, RAB35, RAB3C, RAB5IF, RABGAP1, RABGEF1, RABGGTB, RABL2B, RAC3, RAD51C, RAF1, RALA, RALGDS, RALYL, RANBP3L, RAP1A, RAP1B, RAPGEF1, RAPGEF2, RASA1, RASD2, RASGEF1A, RASL10B, RASL11B, RASSF2, RASSF4, RBBP6, RBIS, RBM10, RBM17, RBM23, RBM39, RBM4, RBM42, RBM5, RBM8A, RCN1, RDX, RELL2, REPIN1, REPS2, RER1, RERE, RETREG1, RETSAT, RFK, RFPL1, RGL1, RGPD5, RGS12, RHOBTB3, RHOG, RHOQ, RHOT1, RHOT2, RITA1, RMND1, RMND5A, RMND5B, RNASET2, RNF103, RNF103-CHMP3, RNF112, RNF114, RNF126, RNF13, RNF14, RNF145, RNF146, RNF175, RNF25, RNF34, RNF4, RNF41, RNF44, RNF6, RNF7, RPA2, RPAIN, RPL26L1, RPN2, RPS6KA2, RPS6KA4, RPUSD3, RRP36, RSAD1, RSL1D1, RSRC2, RTF1, RTL6, S100A16, S1PR1, SACM1L, SAMD4B, SAMM50, SAP30BP, SAR1A, SC5D, SCAMP1, SCAMP3, SCAP, SCARB1, SCFD1, SCN4B, SCO2, SCRIB, SDAD1, SDC2, SDR39U1, SEC13, SEC14L1, SEC22B, SEC24C, SEC31A, SEC61A1, SEC61A2, SEH1L, SELENBP1, SELENON, SEMA3B, SEMA4D, SEMA7A, SENP2, SENP3, SEPHS2, SEPTIN6, SERBP1, SERF1B, SERINC5, SERP1, SERPINB6, SESN1, SETD4, SF3A1, SF3A3, SFT2D1, SFXN1, SFXN3, SGCB, SGCE, SH2B1, SH2D5, SH3BGRL2, SH3BP5L, SH3GL1, SHARPIN, SHFL, SHISA9, SHOC2, SIAE, SIGMAR1, SIK3, SIN3B, SIPA1L1, SKA2, SKIC8, SLC20A1, SLC20A2, SLC23A2, SLC25A25, SLC25A27, SLC25A28, SLC25A33, SLC25A39, SLC25A44, SLC25A46, SLC27A4, SLC29A4, SLC2A3, SLC30A5, SLC35A4, SLC35A5, SLC35B1, SLC35B2, SLC35E2B, SLC35F1, SLC38A1, SLC38A2, SLC38A5, SLC39A12, SLC39A6, SLC44A1, SLC44A2, SLC4A1AP, SLC4A3, SLC4A4, SLC6A7, SLC71A1, SLC75A1, SLC7A5, SLC9A1, SLCO2B1, SLIT1, SLTM, SMAP1, SMARCE1, SMG7, SMIM11, SMIM13, SMIM14, SMIM19, SMIM20, SMN2, SMOX, SMPD1, SMPD4, SMUG1, SNAPIN, SND1, SNRNP200, SNRNP27, SNRPA, SNRPA1, SNRPD3, SNX15, SNX2, SNX21, SNX4, SON, SOX10, SOX8, SPATA2, SPATA20, SPCS2, SPCS3, SPG21, SPHK2, SPIRE1, SPNS2, SPON1, SPOP, SPRING1, SPRN, SPRY2, SPSB3, SRGAP2, SRP54, SRP72, SRSF1, SRSF11, SRSF4, SRSF7, SRXN1, SSX2IP, ST3GAL3, ST6GAL1, ST6GALNAC5, ST8SIA3, STARD3NL, STAT3, STIM1, STK11, STK16, STK24, STOM, STT3B, STX16, STX4, STX5, STX7, STX8, SULT1A1, SUN1, SUPT16H, SUPT6H, SUPT7L, SURF1, SURF4, SURF6, SUSD4, SYMPK, SYNDIG1, SYNGR2, SYNM, SYT12, SYT3, TAB1, TAC1, TAC3, TAF11, TAF13, TAFA1, TAFA2, TAGLN2, TAMALIN, TANGO2, TANK, TAOK2, TARDBP, TATDN2, TBC1D10B, TBC1D13, TBC1D14, TBC1D9, TBR1, TCEA1, TCF4, TCTA, TDP2, TERF2, TESC, TESK1, TEX264, TFDP1, TFRC, TGM2, THAP4, THRAP3, THRB, TIMM10, TIMM13, TIMP3, TIPRL, TJP1, TLN2, TM7SF2, TM9SF3, TMED4, TMEM123, TMEM127, TMEM129, TMEM167B, TMEM175, TMEM245, TMEM248, TMEM250, TMEM268, TMEM38A, TMEM63B, TMEM94, TMEM98, TMOD1, TNFAIP1, TNFRSF21, TNFSF12, TNIP1, TNS3, TOM1, TOMM40L, TOR1A, TOX4, TP53BP2, TPD52L1, TRA2A, TRAF7, TRAK1, TRAPPC13, TRAPPC4, TRIB2, TRIL, TRIP12, TRNP1, TRO, TRPM3, TRPT1, TSG101, TSLIG1, TSLIG3A, TSLIG3B, TSLIG3C, TSN, TSNAX, TTC19, TTL, TTLL7, TUB, TUBA8, TWF1, TXNDC15, TXNIP, U2AF1, U2AF1L4, UBA3, UBA5, UBAC1, UBE2A, UBE2B, UBE2F, UBE2O, UBE2R2, UBE3A, UBLCP1, UBP1, UBR7, UBTF, UBXN4, UCK1, UGT8, UHMK1, ULK1, ULK3, UNC119, UNC13C, UNC50, UPF3A, UQCC2, URGCP, USB1, USF1, USO1, USP10, USP12, USP14, USP32, USP4, USP46, UTP4, UXS1, UXT, VAMP4, VAPB, VAT1L, VKORC1, VMP1, VPS11, VPS13B, VPS16, VPS25, VPS26A, VPS36, VPS41, VPS45, VPS72, VPS9D1, VTA1, VWA5B2, WBP4, WDR18, WDR45, WDR48, WDR6, WDR7, WDTC1, WFS1, WIF1, WIPF2, WIPI2, WIZ, WRNIP1, WWOX, WWP2, XPO1, XPO6, XPO7, XPOT, YIPF1, YTHDC1, YTHDF2, YY1AP1, ZBTB47, ZCCHC12, ZCCHC24, ZDHHC17, ZDHHC22, ZDHHC4, ZDHHC9, ZFAND2B, ZFAND3, ZFP36L1, ZFP91, ZFYVE27, ZFYVE9, ZHX1, ZMIZ1, ZMYND19, ZNF226, ZNF302, ZNF385B, ZNF444, ZNF622, ZNF706, ZRANB1
Column: gb-2014-15-3-r49-S10.xlsx-lev8-Gene
Caption: at a higher level of resolution, all of the expressed genes were divided into **10**  Additional file 10: Table S4hmC, mC, and modC levels on each strand of all individual genes  Click here for file

Paper: PMC4053808 (part 4 of 5)
